Source: Rummagene, which extracts columns of genes from supplementary tables. Genes are given as human symbols even where the study used another organism, and not in the table's order.

Genes (18): AMOTL1 IL17A IL2 IL6 IL6R PTGS2 SLC15A1 SLC26A3 SLC2A5 SLC3A1 SLC51A SLC51B SLC8A3 SLC9A3 TJP1 TLR2 TLR4 TNFSF11
Column: Table_1.docx-1-Gene
Caption: 360 ml/kg body weight (BW). The nutrient composition of milk replacer was shown in **Supplementary Table 1**  Click here for additional data file

Genes (9): IL6R PTGS2 SLC26A3 SLC2A5 SLC51A SLC51B SLC9A3 TLR2 TNFSF11
Column: Table_1.docx-3-Gene
Caption: 360 ml/kg body weight (BW). The nutrient composition of milk replacer was shown in **Supplementary Table 1**  Click here for additional data file

Paper: PMC9584613
